Paper: PMC9999291
Gene lists read by software from the paper's tables and supplementary files (Rummagene). Names were converted to human gene symbols, whatever the organism studied; row order is not kept.

Column: v1.xml-Table_1-Marker
Genes (5): AIF1, CX3CR1, P2RY12, TMEM119, TREM2
